Paper: PMC10234188
Gene lists read by software from the paper's tables and supplementary files (Rummagene). Names were converted to human gene symbols, whatever the organism studied; row order is not kept.

Column: keac581.nxml--Unnamed_0; keac581_supplementary_data.doc-5-Unnamed_0
Caption: time to GCA onset. CXCL9 and SCF had the highest ORs in quartile 2 (**Table 6**)  Conditional logistic regression for hypothesis-generating biomarkers, stratified for time from screening to diagnosis (years)IFN-γMCP3CXCL9IL-2SCFIL-10RBCD40CCL25
Genes (7): CCL7, KITLG, CXCL9, IL2, CCL25, IL10RB, CD40

Column: keac581_supplementary_data.doc-0-Unnamed_0
Caption: prior to clinical disease onset in patients developing GCA. All biomarkers are presented in **Supplementary Table S1**  Click here for additional data file
Genes (69): CXCL1, AXIN1, CCL23, IL10, TNF, CCL20, FGF19, CCL25, CST5, CCL8, TNFSF12, GDNF, ADA, NGF, CCL3, CD5, TNFSF10, NTF3, IL17C, NRTN, SIRT2, CCL11, CD40, IL2RB, TGFA, CD6, IFNG, CXCL11, TSLP, IL7, IL17A, TNFSF14, TNFRSF11B, IL4, CCL19, IL6, CCL13, MMP10, IL5, HGF, CXCL5, IL2, IL18, CCL28, CDCP1, CXCL6, LIFR, SLAMF1, KITLG, CCL2, TNFSF11, TNFRSF9, IL20RA, ARTN, CSF1, CD274, IL10RA, LIF, S100A12, LTA, CD8A, SULT1A1, DNER, CXCL10, OSM, CCL7, CX3CL1, IL10RB, CD244

Column: keac581_supplementary_data.doc-2-Unnamed_0
Caption: prior to clinical disease onset in patients developing GCA. All biomarkers are presented in **Supplementary Table S1**  Click here for additional data file
Genes (77): IL18R1, LIFR, CXCL5, CXCL9, FGF5, IL20, TNFSF11, SLAMF1, IL4, TNF, CCL3, CCL11, LIF, IL17A, IL33, CCL4, IL12B, CXCL6, CX3CL1, CCL2, FLT3LG, IL15RA, GDNF, IL22RA1, IL1R2, TNFRSF11B, NRTN, HGF, SIRT2, FGF19, IL10, IL20RA, CXCL8, AXIN1, CD244, S100A12, FGF23, CD40, CCL19, KITLG, CD5, IL17C, IL10RB, TNFSF12, SULT1A1, CCL25, CDCP1, CSF1, IL18, VEGFA, OSM, TNFSF10, CCL20, CD274, IL7, TNFSF14, ARTN, IL13, CCL7, MMP10, DNER, CXCL1, IL2, FGF21, MMP1, TNFRSF9, IL10RA, CCL28, LTA, ADA, CD6, CD8A, STAMBP, IL5, CCL23, TSLP, CST5
